Paper: PMC6378776
Source: Rummagene, which extracts columns of genes from supplementary tables. Genes are given as human symbols even where the study used another organism, and not in the table's order.

Column: 1056708.f1.xlsx-Table_S2-Unnamed_1
Caption: Table S1: the detailed information of all compounds in DHI and NXT. Table S2: the detailed information of DHI-ingredient targets, NXT-ingredient targets, and IS targets  Click here for additional data file
Genes (197): ACHE, ACTB, ADH1B, ADH1C, ADRA1A, ADRA1B, ADRA1D, ADRA2A, ADRA2B, ADRA2C, ADRB1, ADRB2, ADSL, AHCY, AHR, AKR1B1, AKR1B10, AKR1C3, AKT1, ALDH2, ALOX5, AR, ARNT, BCL2, BTK, C3, C5, C5AR1, CA1, CA12, CA14, CA2, CA3, CA4, CA5A, CA5B, CA6, CA7, CA9, CASP3, CASP7, CAT, CCL11, CCL16, CCL2, CCL3, CCN2, CCND1, CCND3, CCR3, CD247, CD80, CD86, CDC50A, CDC50B, CDKN1A, CHRM1, CHRM2, CHRM3, CHRM5, CHRNA7, COL1A1, COL3A1, COL7A1, COMT, CTRB1, CTSL, CXCL1, CXCL10, CXCL2, CXCL3, CXCL8, CYCS, CYP1A1, CYP1B1, DHODH, DIO1, DPP4, DPYD, DUSP3, EGFR, EIF6, ERVFRD-1, ERVW-1, ESR1, F10, F2, F7, FCER2, FGF2, FOXC1, FOXC2, FUT7, FYN, GAA, GABRA1, GABRA2, GABRA3, GABRA5, GABRA6, GFAP, GRIA2, GSR, GSTP1, HAS2, HBA2, HBB, HCAR2, HDAC6, HERC5, HIF1A, HMGCR, HSP90AA1, HYAL1, IDO1, IGF2, IKBKB, IL1B, IL2, IL4, IL5, IL6, INS, ITGB2, ITGB3, ITGB5, JUN, LACTB, LCK, LTA4H, LYZ, MAOA, MAOB, MAPK1, MAPK3, MCL1, MGAM, MMP1, MMP2, MMP9, MPO, MTRR, NF1, NFATC3, NOS1, NOS2, NOS3, NQO2, NR0B1, NR5A1, ODC1, P4HB, PKIA, PLA2G2E, PLAU, POR, PPARG, PRKACA, PRKCA, PRKCB, PRKCG, PRNP, PRSS1, PRSS3, PSIP1, PTGS1, PTGS2, PTPN1, PTPN7, RAC1, RELA, SDHA, SELP, SLC22A6, SLC22A7, SLC22A8, SLC6A2, SLC6A3, SNCA, SOD1, SRC, SREBF1, STAT1, SULT1A1, SULT1A2, TBXA2R, TFAM, TGFB1, TGM4, TIMP1, TMEM37, TMPRSS11D, TNF, TOP2A, TTR, TYR, XDH

Column: 1056708.f1.xlsx-Table_S2-Unnamed_4
Genes (553): AAGAB, ABCB1, ABCB11, ABCC1, ABCG2, ACACA, ACE, ACHE, ACP3, ADAM17, ADCY2, ADORA3, ADRA1A, ADRA1B, ADRA1D, ADRA2A, ADRA2B, ADRA2C, ADRB1, ADRB2, AHR, AHSA1, AKR1B1, AKR1B10, AKR1C3, AKT1, ALDH2, ALDH3A1, ALDH3A2, ALG5, ALK, ALOX12, ALOX15, ALOX15B, ALOX5, ALPG, ALPI, ALPL, AMY1A, APC, APOA1, APOB, APP, AR, ARG2, ARNT, ATF3, ATM, ATP5F1A, ATP5F1B, ATP5F1C, AURKB, AVPR1B, AVPR2, AXL, BACE1, BAD, BATF3, BAX, BBC3, BCHE, BCL2, BCL2L1, BIRC5, BLVRB, BTK, BUB1, C3, C5, C5AR1, CA1, CA12, CA13, CA14, CA2, CA3, CA4, CA5A, CA5B, CA6, CA7, CA9, CALCR, CALM1, CAMK2B, CASP3, CASP7, CASP8, CASP9, CAT, CAV1, CBR1, CCL11, CCL17, CCL2, CCL3, CCN2, CCNA2, CCNB1, CCNB1IP1, CCND1, CCND2, CCND3, CCR3, CCR4, CD14, CD247, CD36, CD38, CD40LG, CD80, CD86, CDC20, CDC25C, CDC37, CDC50A, CDC50B, CDH11, CDK1, CDK2, CDK4, CDK5, CDK6, CDK9, CDKN1A, CES1, CES2, CFTR, CHEK1, CHEK2, CHRM1, CHRM2, CHRM3, CHRM4, CHRM5, CHRNA7, CHUK, CKB, CLDN4, CNR1, COL1A1, COL3A1, COMT, CRP, CRYAB, CSF2, CSNK2A1, CTDSP1, CTRB1, CTRC, CTSD, CTSL, CXCL1, CXCL10, CXCL11, CXCL2, CXCL3, CXCL8, CXCR1, CXCR4, CYCS, CYP19A1, CYP1A1, CYP1A2, CYP1B1, CYP24A1, CYP27B1, CYP2A13, CYP2A6, CYP2A7, CYP2C19, CYP2C8, CYP2C9, CYP2D6, CYP3A4, CYP3A43, DAPK1, DCAF5, DCN, DGAT2, DIO1, DNMT1, DPP3, DPP4, DRD1, DRD2, DRD4, DRD5, DUOX2, DUSP3, E2F1, E2F2, ECE1, EDN1, EDNRA, EEF1E1, EGF, EGFR, EIF2AK3, EIF2S1, EIF6, ELAVL1, ELK1, ENOX2, EPHX2, ERBB2, ERBB3, ERVFRD-1, ERVW-1, ESR1, ESR2, ESRRA, EZH2, F10, F2, F3, F7, FAAH, FAAH2, FASLG, FASN, FCER2, FGF2, FLT3, FN1, FOS, FOXC1, FOXC2, FOXO1, FOXO3, FUT6, FUT7, FXYD2, FYN, G6PC1, GABRA1, GABRA2, GABRA3, GABRA5, GABRA6, GAPDH, GATA1, GATA3, GCG, GCK, GFAP, GJA1, GLB1, GLO1, GPR35, GRIA2, GSK3B, GSR, GSTA1, GSTA2, GSTA3, GSTA4, GSTA5, GSTM1, GSTM2, GSTP1, HAS2, HCK, HDAC6, HERC5, HIBCH, HIF1A, HIF1AN, HK2, HMGB1, HMGB2, HMGCR, HMOX1, HMOX2, HNRNPA1, HPGD, HPGDS, HSD17B1, HSD17B2, HSD17B3, HSD3B1, HSD3B2, HSF1, HSP90AA1, HSPA5, HSPB1, HTR1A, HTR1D, HTR2A, HTR3A, HTR5A, HTR6, HTR7, HYAL1, ICAM1, IDO1, IFNG, IGF1R, IGF2, IGFBP3, IKBKB, IKBKG, IL10, IL12A, IL12B, IL13, IL1A, IL1B, IL2, IL4, IL5, IL6, INS, INSR, IRF1, ITGB2, ITGB3, ITGB5, JUN, KCNH2, KCNJ11, KCNK10, KDR, KLK3, KRAS, LACTB, LBP, LCK, LDLR, LTA4H, LYZ, MAOA, MAOB, MAP2K5, MAPK1, MAPK10, MAPK11, MAPK12, MAPK13, MAPK14, MAPK15, MAPK3, MAPK4, MAPK6, MAPK7, MAPK8, MCL1, MDC1, MDK, MDM2, MET, MGAM, MGST1, MITF, MMP1, MMP12, MMP13, MMP2, MMP3, MMP7, MMP9, MOGS, MPO, MS4A2, MSLN, MT-ND6, MTOR, MTRR, MTTP, MUC5AC, MUC5B, MYC, NCF1, NCOA1, NCOA2, NCOR1, NEK2, NEK6, NEU2, NFATC3, NFE2L2, NFKBIA, NKX3-1, NOS1, NOS2, NOS3, NOX4, NPEPPS, NPM1, NQO1, NQO2, NR0B2, NR1I2, NR1I3, NR3C2, NUAK1, NUF2, ODC1, OPRD1, OPRK1, OPRM1, OXSM, OXTR, P2RY12, P4HB, PARP1, PARP4, PBK, PCNA, PCOLCE, PDE3A, PDE4A, PGD, PGR, PIK3CG, PIK3R1, PIM1, PIP4K2A, PKIA, PKN1, PLA2G1B, PLAT, PLAU, PLK1, PLK2, PLSCR1, PML, PON1, POR, PPARA, PPARD, PPARG, PPP3CA, PREP, PRKACA, PRKCA, PRKCB, PRKCD, PRKCE, PRNP, PRSS1, PSIP1, PSMD3, PSME3, PTEN, PTGER2, PTGER3, PTGES, PTGFR, PTGS1, PTGS2, PTK2, PTPN1, PTPN11, PTPN3, PTPN6, PTPN7, PYGL, QRSL1, QTRT1, RAC1, RAD51, RAF1, RASA1, RASGRF2, RASSF1, RB1, RELA, RHOB, RNMT, RPS6KA3, RUNX1T1, RUNX2, RXRA, SAFB, SCN5A, SELE, SELL, SELP, SERPINE1, SIRT1, SLC22A11, SLC22A6, SLC22A7, SLC22A8, SLC25A26, SLC2A2, SLC2A4, SLC35A2, SLC47A1, SLC5A5, SLC6A2, SLC6A3, SLC6A4, SLPI, SMAD2, SNCA, SOD1, SOD2, SORD, SPAM1, SPP1, SRC, SREBF1, ST3GAL1, STAT1, STAT3, STK17B, STK33, SULT1A1, SULT1E1, SYK, TBXA2R, TEP1, TGFB1, TGFB1I1, TGFB2, TGM4, THBD, TIMP1, TKFC, TMPRSS11D, TNF, TNFRSF10B, TNKS, TNKS2, TOP1, TOP2A, TP53, TPMT, TRPA1, TRPM2, TTR, TYR, TYRP1, UGT1A1, UGT1A10, UGT1A3, UGT1A6, UGT1A7, UGT1A8, UGT1A9, UGT2B15, UGT2B17, UGT2B4, UGT2B7, UGT3A1, VCAM1, VEGFA, XBP1, XDH, XIAP, ZFP36

Column: 1056708.f1.xlsx-Table_S2-Unnamed_6
Genes (177): ACE, ADA, ADH1B, ADORA1, ADORA2A, ADORA2B, ADORA3, ADRA1A, ADRA1B, ADRA2A, ADRB1, ADRB2, AGTR1, AIF1, AKT1, ALDH2, ALOX5, ALOX5AP, AOC3, APOB, APOE, APOH, AQP4, ASAH1, ATF3, ATP1A1, BMP7, C3, CA1, CA12, CA2, CA4, CA9, CACNA1A, CAPN2, CASP1, CASR, CCL2, CCL7, CFI, CNR1, CNR2, COG2, COL4A2, CPB2, CRP, CXCL2, CXCR2, CYP3A4, DLG4, DRD1, DRD2, EDN1, EGFR, ELN, ELOVL4, ENO2, ENPP1, ENTPD1, EPHX2, EPO, F10, F2, F2R, F3, F5, F7, F8, FADS2, FAS, FBN1, FGA, FGF21, FOS, GABRA1, GABRA2, GABRA6, GABRB2, GDNF, GLRB, GP6, GRIN1, GRIN2A, GRIN2B, HBA1, HBA2, HCAR2, HDAC1, HMGCR, HSPA4, HSPD1, HTR1A, HTR2A, HTR2B, HTR2C, HTR4, ICAM1, IGF1, IL11, IL1B, IL22, IL6, IL6R, IL6ST, ITGB2, JUNB, KCNMA1, KCNMB4, LPA, MAP2, MAPK10, MMP3, MMP9, MTHFR, NES, NFKB1, NGB, NGFR, NOS2, NOS3, NOTCH3, NPY, OPRK1, OPRL1, P2RY12, P4HA1, PARP1, PDE10A, PDE4A, PDE4D, PDE5A, PF4, PLA2G7, PLAT, PLAU, PLD1, PLG, PPARD, PPBP, PRKCH, PROC, PROZ, PTAFR, PTGIR, PTGIS, PTGS1, PTGS2, REN, RXRA, RYR1, S100A5, SCN1A, SELE, SELP, SERPINC1, SERPIND1, SERPINE1, SERPINH1, SLC12A1, SLC1A2, SLC6A2, SLC6A3, SLC6A4, SLC8A1, SOD2, STAT3, SULT1A3, TBXA2R, THBD, TLR4, TNFAIP6, TRPV1, TSPAN33, VDR, VKORC1, VWF, XDH
